Paper: PMC10193740
Gene lists read by software from the paper's tables and supplementary files (Rummagene). Names were converted to human gene symbols, whatever the organism studied; row order is not kept.

Column: 13578_2023_1045_MOESM2_ESM.xlsx-Foglio_1-Tabella_1
Caption: were seeded in 6-well plates (5 × 105 cells/well) and allowed to adhere for **2**  Additional file 2: Table S1. Primer sequences used for quantitative PCR (qPCR)
Genes (6): CA9, VEGFA, CDH1, VIM, TWIST1, SNAI1
